Paper: PMC12079826
Source: Rummagene, which extracts columns of genes from supplementary tables. Genes are given as human symbols even where the study used another organism, and not in the table's order.

Column: 12864_2025_11490_MOESM1_ESM.xlsx-Table_S9-Unnamed_1
Genes (46): RABL3 NR1I2 UPK1B IQCB1 POLQ CPA6 ADPRH GOLGB1 ILDR1 CD86 WDR5B GTF2E1 TRAM1 NCOA2 TMEM39A TIMMDC1 STXBP5L FBXO40 SLCO5A1 CFAP91 LACTB2 COX17 SLC15A2 POPDC2 POGLUT1 LRRC58 CD80 PLA1A PRDM14 KPNA1 GPR156 NDUFB4 CASR PREX2 B4GALT4 MIX23 XKR9 ARHGAP31 HCLS1 GSK3B HGD C8orf34 FAM162A EAF2 SULF1 FSTL1

Column: 12864_2025_11490_MOESM1_ESM.xlsx-Table_S10-Unnamed_1
Genes (33): ZFC3H1 KCNE1 ITSN1 SMIM11 MRPS6 SLC5A3 TSPAN8 RAB3IP BMPER RALYL C21orf140 IMMP2L CNOT2 RCAN1 KCNMB4 DOCK4 BBS9 TBX20 LRRN3 CCT2 SMIM34 PTPRB ATP5PO BEST3 HERPUD2 DPY19L2 LGR5 PTPRR NPSR1 LRRC10 DPY19L1 KCNE2 MYRFL

Column: 12864_2025_11490_MOESM1_ESM.xlsx-Table_S11-Unnamed_1
Genes (35): SPATA4 DDX1 MYOC PDGFD SLITRK1 DDI1 DYNC2H1 GREB1 BOLL MARS2 ASB5 VAMP4 RFTN2 PRRC2C LPIN1 NTSR2 SPCS3 PLCL1 GPM6A SATB2 VEGFC NBAS CASP1 DNM3 LRATD1 AASDHPPT MSANTD4 NEIL3 METTL13 GRIA4 WDR17 TRIB2 C1orf105 PIGC AGA
